Paper: PMC12773656
Source: Rummagene, which extracts columns of genes from supplementary tables. Genes are given as human symbols even where the study used another organism, and not in the table's order.

Column: ALL-81-263.nxml-TABLE_2-Gene
Genes (21): CAPN8, CCL2, CD300LB, CLCF1, ELANE, GIMAP1, GOLGA1, GPR39, GRAMD2B, H1-10, LPGAT1, MEIS1, OR4D5, OXT, PELI2, PFN4, PSORS1C2, RWDD3, SORD, SPON2, THSD1

Column: ALL-81-263-s001.docx-2-Table_S3_Summary_results_of_the_eQTM_analysis_of_CpGs_in_Latinos_African_Americans_and_meta-analysis
Genes (20): ABAT, AGPS, ARMC12, C11orf71, CARHSP1, FANCE, FKBP5, HAPSTR1, HNRNPA3, HTR3A, HTR3B, IFT70B, NFE2L2, PMM2, RBM7, RPL10A, SRPK1, TMEM186, USP7, ZBTB16
